Paper: PMC12268450
Gene lists read by software from the paper's tables and supplementary files (Rummagene). Names were converted to human gene symbols, whatever the organism studied; row order is not kept.

Column: ao5c02567.nxml-1-formulation
Genes (10): ATP5PF F10 F11 F12 F2 F3 F5 F7 F8 F9
